Paper: PMC10980692
Source: Rummagene, which extracts columns of genes from supplementary tables. Genes are given as human symbols even where the study used another organism, and not in the table's order.

Column: 41467_2024_47080_MOESM4_ESM.xlsx-Fig_1c_ii-Unnamed_1
Genes (112): NTPCR MICALL1 TGFA EPS8L2 DCP1B RPS27L SESN1 CD82 CMBL TSPAN11 SUSD6 KITLG PTP4A1 PRDM1 CES2 APOBEC3C RAP2B ZNF337 TM7SF3 NINJ1 CERS5 IKBIP HHAT ASTN2 XPC TRIM22 FUCA1 ANKRA2 RRAD IER5 CPE ZMAT3 SAC3D1 FAM13C TMEM68 CDKN1A TLR3 MAST4 TNFRSF10B RRM2B PMAIP1 ZNF79 ABCA12 TIGAR BLOC1S2 LAPTM5 TP53I3 CCDC90B GADD45A DDB2 SLC30A1 DRAM1 PGF IGDCC4 PSTPIP2 SLC12A4 PGPEP1 CSF1 AEN PLCL2 SESN2 POLH GDF15 ATF3 CCNG1 EDA2R ZNF561 PRKAB1 ANXA4 FBXW7 PANK1 ASCC3 ORAI3 BBC3 SPATA18 FAS RNF19B NADSYN1 ARHGEF3 SERTAD1 CDIP1 MIMS2 SERPINB5 FDXR BAX TP53INP1 CYFIP2 LIF SULF2 PHLDA3 PLK2 ACER2 PLK3 DNAI3 DUSP14 BTG2 PPM1D GRHL3 ENC1 ISCU SYTL1 VWCE TRAF4 EPHA2 DYRK3 ZNF219 FOSL1 MDM2 TNFRSF10D FBXO22 TRIAP1 HSPA4L

Column: 41467_2024_47080_MOESM4_ESM.xlsx-Fig_1k-Unnamed_1
Genes (16): HMGCR SREBF2 ABCA1 ACAT2 FDPS MVK FDFT1 NSDHL HMGCS1 MSMO1 MVD DHCR24 PMVK LSS SQLE DHCR7
